Paper: PMC10055974
Source: Rummagene, which extracts columns of genes from supplementary tables. Genes are given as human symbols even where the study used another organism, and not in the table's order.

Column: jcm-12-02156.nxml--NMDAR_Subtype
Caption: for ligand-induced ion channel opening and is the functional unit in tetrameric NMDARs [37]. **Table 1**  Predominant localization of the NMDAR subunitsNR1NR2ANR2BNR2CNR2DNR3ANR3B
Genes (6): GRIN2B, GRIN2D, GRIN2C, GRIN2A, GRIN3A, GRIN3B
